Gene lists read by software from the paper's tables and supplementary files (Rummagene). Names were converted to human gene symbols, whatever the organism studied; row order is not kept.

Genes (23): IL4, NOS2, EGF, ABCC1, AKT1, MAPK8, IL10, CDK2, MYC, MAPK14, MAPK3, CASP3, ICAM1, CTNNB1, HTR2A, CCND1, NOS1, MMP9, MTOR, MMP2, MAPK1, JUN, FOS
Column: 41598_2023_Article_36540.pdf-1-Gene_ID

Genes (9): VCAM1, TP53, SRC, PTEN, NOS3, VEGFA, PTGS2, RAF1, TRPA1
Column: 41598_2023_Article_36540.pdf-2-Gene_ID

Paper: PMC10260966
